Source: Rummagene, which extracts columns of genes from supplementary tables. Genes are given as human symbols even where the study used another organism, and not in the table's order.

Genes (2176): CD79A GNS COX7A2L INKA1 PLEKHJ1 RBBP4 HIGD2A TUT7 PDIA6 MRPL32 MTX2 THOC7 NAAA SKAP2 SOD2 PRKCD RRP1 NCR1 TPR SAP30 TMBIM1 CCL5 PSMA7 GABARAP ELOVL1 CD8B SCAMP3 CCT7 IL18RAP ANXA4 MLF2 ALOX15 MAGT1 PKM USE1 CLIC1 CD79B SMPDL3A DDX46 PTGES3 SKIC8 GSTM1 RBFA RAB32 DPEP2 FCRLA FGR COMMD4 MVP TRAPPC4 SLC35B1 NDUFA8 APP TALDO1 PDIA4 FAM174A BIN1 BAX ETS1 LAMTOR3 GRB2 CD9 LSM4 TRAPPC6A MEA1 SERPINB9 EIF4A3 CD48 CTSD RPL26 HNRNPF SRSF5 SYTL3 UQCRH COMMD6 RGS18 GNG5 VKORC1 SWI5 METAP2 TECR ACER3 TPD52 VDAC1 EEF1B2 IL2RG ALDH3B1 PYCARD NDUFAB1 TUBA1B C19orf38 ERP29 PKIG OSTF1 PADI4 PPBP PKIB VGLL4 RAB11FIP5 RPL9 CSDE1 CLEC4D CD300LD NFU1 NHSL2 SRGN KDELR2 IDNK VPS29 EIF1AX MAN2A1 AGPAT4 CTSW MVB12A HPRT1 ATG3 CDK9 PROS1 CYBA PSENEN MPEG1 PSMD8 CYSLTR1 FXYD5 PLOD3 SDF2L1 S100A1 REC114 IMPDH2 C5orf15 NUDC H2AZ2 SLBP DDX5 SPOP CAPRIN1 CD2 TUBB6 LUC7L3 FAM20C EEF2 CISD2 TOM1 ASAP1 IL1B GLUD1 BRI3 ACP5 SUMO1 TXK PPP1CA MAPK3 PPP2R5C TPT1 HMOX1 LTB4R MRPL33 PGD VMA22 SDHB CCDC88A POLR3GL TMEM234 HADHB PRPF38B LCP2 ACTR3 MTUS1 GLRX3 PGAM1 TBX21 LCN2 BST2 DOHH EIF3L HNRNPAB COX8A SPAG7 LSM3 IER2 KLRC2 SSH2 NDUFS3 BOLA2 DEGS1 MLEC NR3C1 ATP5MC2 SRSF11 PIN1 DENND4A AURKAIP1 SRSF7 DDX39A SNRPA ICAM2 CETN2 FOXP1 IER5 NDUFA10 MRPL52 FOS MRPL20 KLF6 F13A1 CNIH4 FAM20A CLEC12A RPL22 FKBP3 GATA6 ELOF1 CST7 CD300A AKT1 TM2D1 BCAP31 ATF4 RNPEP ATP6V1A MCEE SNRPD1 AP1S2 GUCA1A YWHAG ATP5IF1 TIMM8B SAT1 SHISA5 RBM42 MCTS1 RNASE6 SNRNP48 RPL13 NDUFA1 ARPC5 EFR3A RPS6 CKLF EWSR1 ESD FGD4 RALB UFM1 GAR1 CCT2 GADD45GIP1 NFKB1 TMEM50A RARA UQCR10 EIF3K P4HB RGS2 ATOX1 TMX1 NHP2 YWHAB NFE2L2 CD5L KLRK1 S1PR1 SCD NDUFB4 RNASEH2C RSRC2 SRP14 RPL10A RPS25 TM6SF1 KLF13 PPP1CC NDUFV3 BLVRB MRPL12 EIF3B PITPNC1 PRKCQ GLUL SAMSN1 SLC50A1 TRAPPC6B NGDN RAN UQCR11 C9orf78 ME2 CCL3 MTDH BANF1 BZW1 LTBP1 C5orf24 SGK3 PSMD6 OAT EMP3 DOCK2 ATP6V1D STK10 RPN1 IAH1 COMMD1 SMC1A MT-ND1 SELENOS CD53 UBE2I CHMP4B TOR1A KXD1 HCFC1R1 ACAT1 ARSB FCHSD2 CX3CR1 LAMTOR5 XDH RPS7 HNRNPC POLD4 SPCS3 PLEKHF2 DRAP1 PSMB3 ZBTB20 GOLGA7 C1orf54 SEM1 GIT2 MAP2K2 GNB2 STOML2 FMC1 COX6B1 CMTM6 ATP6V1F TMED7 HINT2 GAS7 TBC1D10C ALOX5 GCLM SPCS1 SMIM20 TXNDC9 GTPBP4 ATG101 WASF2 BCL11B RAB7A PRDX6 SSR2 TAOK3 RP9 STX8 KLF10 FAIM CMA1 BAK1 TSPO FAM220A SNRPG SMC6 PSMG4 REEP5 GSTO1 COX14 NCBP2AS2 ACLY PLXNB2 KLF4 NDUFA5 TRIM7 TMBIM6 MRPS17 NOL7 DDX21 EIF3C NSMCE1 TRMT1 MPC2 RAB18 UFSP2 TXNIP ARPC4 RPL39 RPLP2 NDUFA6 COX6C NUDT21 ATP6AP2 UBC BPTF RASGRP1 RPL6 PRELID1 HMGB1 SLC25A3 STUB1 IKZF2 SNF8 RALA MCUB PARL REEP3 HACD4 NDUFA12 USP3 GUK1 TPD52L2 SH2D1A PPP1R11 YEATS4 ZNF706 POLR2E CTSA HNRNPR GNGT2 CEBPD VIM SUB1 PSMB2 KMT2E HLA-DMA C11orf58 RTF2 BLTP2 SSU72 CALM3 CHST12 TREML1 RPL36A-HNRNPH2 DENR COMMD3 STAT1 FN1 SEPTIN1 DDRGK1 CMTM7 PEDS1 PCNP B2M STX16 DUSP22 PRXL2B HSP90AB1 PLEKHA2 SRSF9 XCL1 HNRNPD TUBA1A SNRNP70 BPGM RNF11 ZC3H15 IL2RB RBM17 TNFSF12 PCBP1 CFL1 ABCF1 WNT2 CLEC10A MT-ND4 SRPK1 CALD1 MT-CO2 ESYT1 LSM10 DDX3X ARF3 DUSP1 GSPT1 NQO2 BBIP1 PSMA3 EEF1G RBX1 RPL19 CCT5 CD14 ISCU SPI1 TSPAN4 IDH3G COX17 SLC25A37 SLC48A1 SLC11A1 CTSC CAPZB CD3G RHEB PRKAG1 TMEM258 TIMP2 APOBEC3H CDC42SE1 PPT1 NFIC LAPTM5 RPS15 LSP1 SEC11A UGCG NHERF1 TSN FOXN3 MRPL51 SNN SELPLG SLTM ADGRE5 THRAP3 ELOVL5 CD52 RPLP1 C16orf54 METTL23 PTPRC MT-CO1 SEPTIN9 SMIM30 MAFB MRPS15 SH3BGRL3 CHD3 MED28 MBNL2 ACIN1 ERP44 NAPSA RRAS2 ZFAND6 SNRPE DPY30 RPL12 GLB1 CYB5R3 PSMD11 RASGRP2 ITGAM GPSM3 MRPL28 PLEKHO2 MEF2A POLR1D ANAPC5 TRAM1 AUP1 SRI FNTA SAP18 RASSF4 ATP5PF BHLHE40 TRPS1 FUNDC2 CDKN1A PPP1CB CDV3 HLA-DOA EVI5 HSP90B1 ATP6V1B2 RPL36AL PRMT1 PSMB1 HSD11B1 ATP5F1C C1QA DRAM2 MID1IP1 SMAGP ATRAID IMMT SATB1 ADGRE1 CERS2 CHD4 CTNNA1 TMEM147 POLR1H TRNAU1AP GDI2 KRAS WASHC3 PAPOLA PHF5A RPL32 CDC42EP3 SF3B3 WSB1 SNX3 IFNGR1 MMP9 PCBP2 SCPEP1 ARHGEF1 HNRNPUL2 LYL1 CHMP3 PHB2 FYB1 CNOT6L MRPS33 QKI JUNB S100A9 PRKCSH PNKD BNIP3L COPZ1 GRAP FAM162A OAZ2 NDUFB9 DCTPP1 MRPS28 ADIPOR2 GSR PIGY FCMR GGH PRF1 FIBP ST3GAL5 SRA1 PLAC8 MAPRE1 RPS13 HINT1 TYROBP RPS4X PTPN1 TMEM14C YWHAQ YIF1B AP3S1 ITM2B JUND GP9 TM9SF3 RAB24 MT-CYB LY6D NAV1 SETSIP TMED10 RASGRP4 LAMP1 LMAN1 NADK CHRAC1 ARRB2 SGPP1 NME1 CEBPB PTBP3 CKB RPL37 CYB5A NSA2 TCP1 HEXA PTPN7 SMIM29 RAB11A PNRC1 LGALS9 DBNL GTF2A2 CD81 RER1 TIMM17A PPP1R18 SNRPF CCZ1 NDUFB10 LRRC25 ACTN1 CAMK1 ATP2B1 MXD4 CTSL TRAPPC2L NPTN ATP5MF PDCD10 GNG12 ISG20 TMEM167A CIAO2A SYS1 RAPGEF6 ATP1B1 CTSH CHCHD2 RPP21 FIS1 MRPL43 ALYREF TMEM106A CFH ETFB PITPNA CCL4 TGFB1 SNCA PSMC1 SIRPA ACTB ARL6IP4 TF SMIM14 PSMC6 DDOST ENTREP3 CEBPG CALR RAB1A COX20 ARF4 SBDS COPS9 ZMAT2 GET3 STMP1 SSB CWC15 ENO1 PSMA2 CYTIP COMT SFXN1 EIF4B C1D MYCBP2 CLNS1A WBP4 ATP5F1B EMILIN2 TCN2 PTPN18 TNFRSF13B DGUOK OAZ1 LSM2 TIMM17B EMILIN1 RPL15 DUSP6 PLTP SFR1 ABI3 EMC10 ECHS1 BABAM2 MT-ND5 SELENOW CDC42 BIN2 MRPS25 RPS27 CAST HNRNPM TMEM33 GCH1 ECM1 NCF1 GARS1 AIP SARNP UBE2R2 YIPF1 PDCD5 PLGRKT SEC62 EIF5A HPGD CAMKK2 LOC114841035 IDH2 DIAPH1 MRPL34 PFDN6 EMB TPM3 CCL24 CLEC4A SPR LY6S TRAPPC5 TMEM59 PPP1R14B SPIB SF3B5 APBB1IP SNX10 CD8A CLEC4E AAMP NOP10 PTP4A3 RPS2 MRPS14 NDUFB3 DDX39B NDUFB8 MGST1 ATP6V0D1 SELENBP1 CYRIB PSME3 RPL38 MSR1 MDH2 DAP ZCRB1 NENF ADD3 GLRX5 CSTB C4B NDUFA11 BANK1 NFE2 PSMC4 HSD17B10 CAMK2D TMEM219 RFK DYNLRB1 EIF3E GLRX2 STK24 KHK RNF13 SNRPB DNAJC8 CA2 BCL11A PSMC5 EIF2S1 TMBIM4 TMEM160 ARHGDIA NCK1 NKTR PLXDC2 RTCB NDUFA3 ELOB C1QC H3-5 FLNB AKR1B1 JAK1 CNP RPS18 CHURC1 RPS9 ATP5MC3 TMEM256 ATP5F1D GCNT2 UQCRC2 RPL34 DAD1 IFITM3 GIMAP1 NONO IFI27 NDUFB2 RBM25 ST13 KNOP1 LMAN2 SNX5 MTPN PLA2G7 TMOD3 ATRX C6orf89 MYL12A AS3MT GIMAP4 FUBP1 TBXAS1 FYRD1 TXNL1 RPL31 SMARCA5 DDX18 PDCD6 SLAMF6 ANXA6 PRDX5 PARVB FUCA1 MXD1 IL10RB HNRNPA3 FES TAF6L SLC6A6 EIF6 S100A11 EIF4E2 ISG15 PTOV1 AP2A2 SNAPC5 FCF1 PSMD4 ATP6V1E1 CMTM3 C18orf32 GRAP2 C1QBP RPL10 TCF3 ATP1A1 EVI2A GUSB ADSS1 PID1 COX7A2 RPS8 RPS12 UBALD2 ATP5MG ANXA5 ITSN1 KIAA0040 UAP1 PREX1 EIF3F NRROS ABRACL RAB2A LEF1 TIFA CCR5 MRPL57 RPL29 ATP6V0B MGST3 ITGB1 BNIP2 CAPZA1 MYH9 LAT2 PSMA4 NDUFA2 NDUFA9 DAPP1 PDHB CD84 ATP5ME PAIP2 NDUFV2 APLP2 POLR2K DDX50 COX4I1 LRG1 CD36 B4GALNT1 ITPRIPL2 UBL3 SNRPB2 NDUFC1 PILRA SF3B2 MTCH1 MBNL1 TOR1AIP1 RANBP1 LEPROT APRT MANF ZFP36 SSR1 GTF3C6 LAMTOR1 SAMM50 RALBP1 MORF4L2 TIMD4 SELENOP DOK2 RPS10 KHDRBS1 CCR2 IGSF6 ALAS2 GYG1 DEK NUPR1 PAK1IP1 ATP5MK HNRNPUL1 CHCHD10 PSMA5 SRP72 CANX CIB1 UTRN TMCO1 NANS HPCAL1 NUCB1 DNAJA1 SLC2A6 ANP32B ATP5PD POU2AF1 PMP22 MED13 UBXN1 LAPTM4A NARS1 EDEM1 GNAS CHMP2A MED10 FAR1 CTSZ IQGAP1 TMEM37 NEDD8 CDC26 ATXN7L3B HP EIF5B PRR13 ARPC3 NDUFA7 EBNA1BP2 SLC25A11 TOMM20 RACK1 SEPTIN6 ETF1 DOCK10 H3-3A HMGN1 BSG CD37 VAPA ANKH MRPL21 RPL37A DRG1 MRPL35 FCGR2B SPPL2A CD302 RUBCNL BSCL2 NIPA2 RPL35A SDHA TGFB2 CD7 HYPK SCIMP NCF4 FAM32A CCR1 EFHD2 YIF1A RAC1 AGTRAP RABAC1 WDR1 PAK2 RGS10 GMFG MYADM TSEN34 DPCD RPS20 RSAD2 PTPRE ORMDL2 THY1 MSRB1 PPM1G MRPL54 RPS16 RRAS KLF2 IK CASP1 PSMC2 MYL9 ANKRD11 AKR1A1 SLC2A3 RPS3A S100A13 LDHA SCAMP2 HP1BP3 IDH3B UNC50 SUMO2 NDUFB7 EMC6 TLE5 TMEM208 RPS26 LAMTOR4 DLGAP4 UBE2N RPL41 NDUFAF8 NOP56 HNRNPA1 TIFAB SEC13 CTBP1 PPIG SLC61A1 CNPY2 VPS4B MRPS12 LGALS3 CNN2 POP5 SELP GADD45A NFAM1 RAMP1 FABP4 CRIP1 SERF2 LSM7 MARCKS GRK6 FLI1 PLBD2 MAP1LC3A C6orf62 OGT PXK MRPL40 SLC3A2 ERH NRGN FAM111A RPL27 BAIAP2 PFDN5 NOTCH2 C19orf53 RPL28 NUCKS1 PPP2R5A PPP2R1A CD19 TXN2 SOD1 ITGA4 CLTA PLAUR DAPK1 AP2S1 FBL MT-ND3 KDELR1 NPC2 POMP RPS19 DERL2 HNRNPK BTG1 TOMM22 KLRC1 MRPL24 ELOC CD247 BACH1 ALDH2 HLA-DOB TCF7 SLPI MAN1A1 EIF3D GRN H1-0 SBNO1 MLXIPL LTB MIER1 DNAJB11 NINJ1 SCAF11 MAN2B1 CYFIP1 ARLN NR2F6 POLR2C TNFAIP8 NRARP PIGX STX7 RPS27L IKBKB PPIB EIF4EBP2 RPS23 MRPL17 CRLF2 CBFA2T3 PNN SSBP1 NCOR2 ARGLU1 CR1 IRF5 LSM8 NAA38 PSMC3 MARCHF2 GTF3A RPL18 IFITM2 SWAP70 NAP1L1 COMMD8 RHOH ANKRD44 RSRP1 OTULINL MRPL55 RTRAF LYNX1 GM2A COX7B LAMP2 NIPBL PTGS1 ARL6IP5 NDUFS6 RPL11 NSMCE4A TRIR HIPK2 NDUFB5 TPGS1 NDUFV1 HERC4 PPDPF UFC1 ITGB2 MRPL11 SPTBN1 HEXB SNRPD3 DMAC1 PPP2CA SAMHD1 ALOX12 LEPROTL1 GARNL3 CD27 HFE ATP6V0E1 UBE2K FABP7 EIF4G2 MCL1 TMED5 SNX1 CCND1 TENT5A UQCRQ OSBPL9 SCARB2 MKRN1 BLOC1S2 MRPL48 RHOG CORO1A SRSF2 SEPTIN11 NDUFS4 RAB14 ALDOA S100A4 TREM2 LTC4S SEC11C AK2 ARHGDIB MRPS18A WDR26 CD44 MRPL58 LRP1 CCT3 VTI1B RSBN1L RTP4 MTARC2 FERMT3 SELENOK MS4A8 PIH1D1 EIF4A2 NPM3 COX7C SLC25A5 TAPBP RPL35 ITGA2B STK38 SDC3 SUGT1 UBAP2L RBPMS TUBB PLIN2 RAP1B CD300LG PDLIM1 ZDHHC20 CHIC2 DNAJC7 PPIA SMOX PSMD13 SUSD3 PGK1 MYO1G LMO2 TPM4 EIF3G UQCRB TGFBI FKBP4 RPL3 CXCR2 TEP1 HLA-DQB1 KCTD12 ZYX RILPL2 LIPA YWHAE CD24 MYDGF ATP6AP1 PFDN2 DNAJC3 RSU1 ILK ITM2C MYL6 SKAP1 NICOL1 TSPAN31 GSDMD RAC2 ADPRH ANAPC11 PARK7 NDUFA13 EEF1A1 CD244 ZEB2 CALM2 CYC1 CSF3R CLTC DUSP2 HSP90AA1 UQCC3 OSGEP RAB1B NT5C LY96 TIPE2 NAPA SLIRP PSAP SAMD3 F10 SDHC C5AR1 CCDC12 CCDC50 SDF4 RHOC HMOX2 TMEM141 DCTN2 NCF2 TSPAN32 SLC25A4 H2AJ ZFAND5 CCND2 PRDX4 HDGF TXN GPX1 IGBP1 TRMT112 TMSB10 ARPP19 HCK PDCL3 BAD COMMD7 EMG1 RPL23 PFN1 NRAS FAM43A SLC25A39 METTL9 IGSF8 NOP53 NDUFS2 MT-CO3 RPS14 ADSS2 UBE2J2 YIPF4 MCRIP1 TCF25 RPS21 ADRM1 PTS ARL4D PPP3CA NDUFS7 UTP11 PRPF40A MRPL23 GLMP VCF1 NHERF2 BIN3 FLNA SON ITGA6 PNP HSPD1 VAMP4 BCL2 CORO1C HM13 CCT8 RBM5 RBM7 MAF1 PSME1 HSD17B12 IFNAR2 PRKAR1A PSMB6 CIRBP SPG21 HNRNPA2B1 NDUFS8 TENT5C IRF8 GGNBP2 VPS36 CISD1 SYK RBM39 RNF149 HCLS1 PYGL ECH1 CD3E HGSNAT TMEM126A STX4 RPS24 YWHAZ OST4 ARPC5L NDUFB6 MPC1 GZMB GPI TMEM131L EIF3H EIF4EBP1 CMPK1 CHCHD7 GIMAP5 VPS35 COTL1 CNBP S100A10 MRPL15 HSPE1 CYCS EHBP1L1 CCNDBP1 SDCBP POLE4 SSR4 THBS1 LIMS1 SRP9 ZNF207 G3BP2 MAT2A RAB11B CETN3 EIF4H SRP19 GHITM STXBP2 LLPH PEBP1 RWDD1 ERGIC3 EIF4G1 TIMM10B KLRD1 BATF3 METRNL CREG1 RPL7A U2AF1 IDH1 PKN1 VDAC3 CCR7 SCP2 C1QB MAP7D1 VAPB MRPS24 SMCHD1 POLR2F IL16 EPS8 GTF2H5 S100A8 CBL RNF7 RPS28 ARF5 FAM120A DBI CDK2AP2 EDNRB TMEM176B IL6R SERPINB2 DCTN3 ACP1 BCLAF1 AP2M1 RBMS1 UBE2A MBD3 RPL18A KGD4 SFT2D1 TSC22D4 COLGALT1 EEF1D PCBD2 COXFA4 TGOLN2 TSG101 TMA7 KLK8 ARF1 POLR2G GEMIN7 EBF1 PDAP1 BCAS2 MOB1A FKBP1A COPS6 FABP5 PSME2 BRK1 HNRNPU TLN1 SNRPD2 CCND3 BORCS7 HSBP1 SIGMAR1 LPL LAGE3 AHNAK SEPTIN7 VDAC2 CENPX FUS PEAK1 RAB8A BUD31 AP1S1 IL18R1 GNAI3 BLVRA BRD7 NAA20 TPRG1L CEBPA RPS29 ACTG1 MRPS26 PEPD SFPQ EVL COPE TXNDC17 EIF1 PUF60 CST3 WDR83OS EHD4 LAMTOR2 ATP5F1A PA2G4 RNF187 RIPOR2 HOOK3 CD68 TMEM243 CARD19 UBE2B RAB6A COA3 LRPAP1 LMNA PTP4A2 LGALS3BP TEX261 OCIAD1 UBE2D2 LAT TTC14 RPL23A MT-ATP6 CAPZA2 MRPL30 MRPL4 ARF6 TRA2B PF4 PDCD6IP RPN2 PLD4 RNH1 NR4A1 PPP4C ARL6IP1 PRDX3 AKAP13 UQCRFS1 CHCHD1 SQOR CTSB MRPS16 CDK4 TEN1 BAG1 CSF1R DYNLL1 ATP5PB KLF3 SMC3 ARHGAP30 TMED9 NRIP1 CASP8 HCST GRPEL1 BCCIP ADH5 DYNLL2 TOMM5 PKP3 USF2 TMEM205 KRIT1 OS9 PGLS EBP SLC4A1 CSK SURF4 BABAM1 RPL17 CSNK1A1 RPS15A YBX1 TBCB CLPTM1 LMO4 RIT1 ABTB1 CD74 SF3B6 ID2 COX6A1 MRPL14 CD63 M6PR MRFAP1 MRPS21 NFATC1 NDUFB11 MZB1 NAGK PRRC2C TMEM9B NRM PET100 MAFG CFDP1 TNFRSF1B RPL14 ENY2 VCP GPCPD1 SRRM2 BST1 S100A6 SZRD1 SNX2 MIF EIF4E HECTD1 SCAND1 CCDC124 EHD1 SEC61B RALY CNPY3 MORF4L1 SF3B1 POLB LPCAT2 GNAI2 ASAH1 PGLYRP1 SCN1B CSNK2B PSMA6 FGFR1 ZNHIT1 NECAP2 SELENOH P2RX4 TMED2 EIF3I RPLP0 UCP2 IRF7 UNC119 NDUFC2 SRSF6 GDA ZFP36L2 TP53 TMSB4Y CYP4F3 RPL30 MRPL18 ANXA3 PTPRJ SERINC3 GNB1 TBCA RTN3 CPNE3 ARL2BP MRPL42 DCXR GBA1 ACSL5 ADIPOR1 PRCP G3BP1 GYPA UBA52 IRF2 AIMP1 ALG5 SLAMF9 ETHE1 RGS19 TNFRSF1A EPSTI1 HMGB2 CGGBP1 CD164 DUSP11 PELI1 RPL7 JPT1 GIMAP6 EPN1 CLTB RAB8B LBP CCT4 RBPJ DNAJC19 KRT80 PDIA3 SPCS2 CD28 C3AR1 FCGRT SRSF3 PSMB10 PIN4 RPS11 UBE2E3 EIF3M UTP3 DPYSL2 DYNC1I2 FECH CERS6 F5 APOE TKT SELENOF ZFP36L1 SSNA1 COX5B RPL27A SRRM1 PDLIM4 HDLBP EIF1B VPREB3 KLRG1 PIK3IP1 TESPA1 LYN PSMB7 CD3D CEACAM1 RAB10 TMPO LY86 CEBPZ BTG2 PTPRA UBE2L3 PSMD7 TAF10 H2AZ1 DAB2 DHRS3 LST1 NKIRAS2 ENGASE IFITM1 EMD TPPP3 VSIR RPS5 ANXA7 FRRS1 ARHGAP45 SERBP1 UBE2S RHOA SP110 ANXA2 ALCAM IER3 PBDC1 TRA2A GPX4 REX1BD RPL8 SLC38A9 PXDC1 SNU13 CYTH4 ALOX5AP TMEM128 LSM5 KIF5B UBL4A KRTCAP2 UQCC2 GAPDH FCER2 UQCRC1 IGF1 IKZF1 TM2D2 DNAJA2 CYBB TMEM165 TPP1 SAR1B EMC4 ARPC1B MRPL36 ITGB7 TMEM51 FAU STARD3NL OSTC RPL5 CNDP2 CUTA ASPRV1 BOLA3 RTN4 AIF1 DSTN NKG7 PSMB8 NAXE SNRNP27 CFP EOMES SMDT1 SERP1 PTMA GLTP MDH1 ISYNA1 TNFRSF21 MYO1F RBM3 MIEN1 SNW1 CGNL1 CELF2 FAM234A RPL21 AZIN1 PTPN6 RPS3 DAZAP2 TMEM176A KIAA0930 SIN3B CCNI CMAS RRBP1 TFDP2 CDC37 UBASH3B RPL4 ACO2 ABLIM1 SMAD7 CLEC1B WDR89 ROMO1 ZBTB7A DNAJC15 MRPL27 GIMAP7 VAMP8 TOP1 SNX20 NUCLEOLIN NPM1 PON2 ETFA TPI1 PFDN1 MAPKAPK2 LIMD2 VPS28 PAFAH1B1 MACROH2A1 RNF10 NUBP1 MS4A1 RPL36 RPSA UBL5 HSPA8 PSMB9 GBE1 SDHD YWHAH HNRNPDL PSMB4 LY6E RPL24 RAP1A ZNF512 SH3BGRL DCUN1D5 RINL DOK3 LFNG CALM1 PRG4 IFNGR2 EXOSC8 LCK S1PR4 PDCD4 CUEDC2 DERL1 NACA TNFRSF13C CRYL1 RPL7L1 FKBP8 SPTSSA REXO2 RNF141 RPL13A SUMO3 SSRP1 PSMB5 IFT20 TOMM7 DTYMK TMEM238 NDUFS5 PNISR SNX17 NDFIP1 PLEK LGALS1 DHRS7 ANAPC13 DPM3 RBM8A MEF2C MCEMP1 VAMP3 BTF3 ATP1B3 HIGD1A CAPNS1 PRXL2A RPS17 CACYBP CTSS SYNGR2 SMC4 NFKBIA IL7R LSM6 PTGIS CSF2RA SLC71A2 COX5A GABARAPL2 POLR2I CRLF3 MT-ND2 FCER1G MTCH2 SMIM11 GZMA LGMN LYAR PPT2 PRDX1 LUC7L2 PTPRCAP RPL22L1 TMCC1 GRAMD2B CD47 ARPC2 LITAF SELL SYF2 NUCB2 ABHD12 DDX41 CBX1 TRAPPC1 FTH1 MIA2 POU2F2 PFKL RNF130 ST3GAL4 CAPG DGKA TAGLN2 CSF2RB EIF4A1 XRN2 IGFBP4 IL17RA SSR3 SNAP23 CHMP5 IER3IP1 SUCLG1 PDLIM2 XBP1 SIVA1 SSBP4 CORO1B ACTR2 IMP3 UBE2L6 CLN8 QNG1 BRD2 MICOS10 HBP1 SNRPC PBRM1 RAB5C ARL4C MSN KRCC1 ATP5MC1 GNG11 ARHGAP9 MACF1 EDF1 ATP6V1G1 SKP1 MYL12B JTB ANTKMT EIF2S2 DAPL1 TUBB2A WNK1 ANXA1 MAGOH ADAM15 PLBD1 EMC7 TIMM13 CALML4 HSPA5 ITCH EIF3A DUSP3 SH3KBP1 ATP5F1E TMED3 PI16 MRPS18C ANP32A BUB3 UNC93B1 RAB31 DDX24 UBE2E1 RALGPS2 NCOR1 UBE2D3 SARAF ACAA2 PRP4K NR1H2 MED21 PRTN3
Column: CTM2-12-e689-s003.xlsx-2h_mouse-Unnamed_1
Caption: Supporting Information  Click here for additional data file

Genes (1855): MAP1LC3B MDM4 TMEM131 TRUB2 ATP5F1B SIN3A MORF4L1 PMAIP1 DYNC1I2 CEBPG BUB3 CTR9 DBF4 AKAP9 CYRIB HYPK RSF1 SLC25A3 RPL19 RPL35 DENND1C TMBIM4 WIPF1 POLR3GL ITGAL WDFY4 TMEM131L ANPEP STAU1 CSNK1A1L HNRNPA2B1 GNL3 CALM3 SAT1 MICOS10 URB1 COQ10B ARPC5L KIAA0232 NCOA7 SP3 TBC1D1 SSR2 PSMB1 KIAA1143 VMP1 SSH2 GRK5 EIF3E ARID1B SRSF6 SRPRA FERMT3 COPS9 EBF1 RPL6 NIBAN1 UBA2 JAK1 ARID4B WHR1 ACSL3 GPS2 SRPK2 CLIP1 RPS19 PCNT SS18 RAB27A ARCN1 CHD6 FADD DDX18 TNFAIP3 HMGB1 ANP32B HCFC2 PLEKHO2 PRKCH SLBP ABI3 CHD3 RPN1 HMGB2 BTG1 RALB RPL7A REL ZFP91 HNRNPA1 CLN3 HSPA8 TBX21 FXR1 CIRSR RBPJ THRAP3 RPS29 PSMC1 SHOC2 ZBTB4 MAT2A RAB3GAP2 SPEN YBX1 COPS2 RNF138 ATF7IP BLTP1 CDK9 MED13L STRAP CA8 CLPTM1L SLAMF7 VCL NOLC1 MYO18A HINT1 ADCY7 RPL32 ZC3H8 PTGER4 RPS7 SATB1 ADAM17 SYF2 KIF2A DDX27 RPL14 BRD2 IRF2 AHI1 CREBRF SLC25A6 EEF1G BMS1 SLA DEK PSMC6 SMARCA4 TUFM ATP1B1 S100A11 FOSL2 LUC7L3 EIF5A PRRC2C RBM8A RAPGEF6 TMEM140 CD3D ANKRD11 UHRF2 TPM4 CREG1 CFL1 SERBP1 IL27RA PAN3 CDC5L SRP72 SLC2A3 IRAG1 LDHA SUB1 RGS2 RCHY1 RHOA GNAS NFKBID APOBR GOSR2 RPS14 LAP3 CCRL2 CD63 ELL2 ATP5MK ADAM19 QRICH1 SON RPS17 GAPDH NUCKS1 TOP1 NR4A2 KDM1B HNRNPL STIP1 EWSR1 ZCCHC2 CD47 YWHAH PTEN RTN3 ZRSR2 AKAP13 NUCLEOLIN SRRT REEP2 ZNF644 SF3B5 OGT LARS1 ECPAS PDE4B UBR1 ZEB1 KMT5A LAMB3 USP7 TENT2 KLF10 SNRPD2 FOXN3 EIF1AY AIMP1 PIK3C2A TUBA4A LGALS9 MALT1 SLC24A2 CEP350 ASXL1 CAPZA2 SNRPA1 TAOK3 PRP4K NFKBIE TAP1 CCNG2 FBXO32 ANTXR2 ACSL1 RSBN1L STK4 METAP2 LMO4 CD53 RALA SLCO4A1 PAPOLA SF3B1 PCNP G3BP2 DYNC1H1 RBM27 SH3BGRL3 IFT20 SFPQ SUCO ENSA SAFB2 EIF4G3 CLEC2D HSPA9 STARD10 UBE2D3 NEXN IARS1 CPT1A PER1 RHOQ PA2G4 METRNL SWAP70 TCERG1 CCM2 GLG1 ANKRD22 SAFB ZFAND5 RAP1A RPL26 IRF1 ZBTB11 USP15 CENPC SYK ENO1 RPL36 TAB2 DNAJC7 PLIN2 PSAP CCT4 EIF4A1 UBB RPL12 LIMS1 ABCC1 ATP5MC3 YTHDF3 GTF3C3 RAB14 GOLGB1 CCAR1 MAP4K2 CDK5RAP2 CCT2 KHDRBS1 TNFRSF18 EZH2 NFKBIA CD247 POLG RANBP9 NUB1 BAZ2A ZNF217 BCLAF1 UBL5 ZBTB10 CHIC2 TIMP1 SUPT5H CLEC4E OGA ADIPOR2 KARS1 RELB RPL3 CDK13 ILF3 MPC1 RPS5 HNRNPD SOAT1 SNRPE PLCG2 GGA1 CD36 TAX1BP1 TIMP2 ZCCHC8 ELL DKC1 ARHGAP15 FES MAPKAPK2 DDX24 SLCO3A1 SMAP2 CSF3R OSBPL8 WAC APP SOS1 SUN1 RPS6KB1 USP9X NSMCE1 MADD MBD4 ZNF638 SLMAP SERTAD1 SLC38A2 UBR4 TLR4 PNISR LYST NAPRT SVIL SLTM HERPUD1 RANBP2 SMS APBB1IP PNRC2 HEATR1 PTPN6 GSPT1 SCAF8 CSF2RA EPC1 CC2D2A ITGB3 PRKCA BRWD1 AAMP S1PR1 DENND4A NARS1 CNOT6L RYBP PRPF39 SEC62 CDKN2D S100A8 RPF1 NACA2 IFNGR1 SGMS1 SELL PYCR2 MARF1 BOD1L1 AGPAT2 ATAD2 PDCD4 TDRD6 TOMM20 CTNNB1 AGGF1 LLPH FTMT MYCT1 DHX36 EEA1 XRCC1 EEF1D SLC39A6 SOD2 KMT2C GNL1 PSMD13 CHD9 ATP6V1G1 PIP4K2A CNOT7 TAF9 ATP5IF1 WDR70 RNF213 PTGES KAT6A NMT1 STRN3 RBM17 LIMK2 ILKAP SQSTM1 BIN2 EIF4G2 CANX SPOCK2 TPM2 STAT4 DUSP1 GIT2 SDF4 MYO1F SLC36A1 COPB1 ATOSA YPEL5 GTF3A CCDC112 ARHGDIB PELI1 CIB1 PPP2R2A AKAP8 CREBBP OAZ1 CAST VAV3 RHEB SECISBP2 PPIA MCTP2 RBM34 NCOA3 SLC4A7 SDCBP HSPA5 TCOF1 CUL4A EIF4A2 HSPD1 LITAF MRPL57 PLXNB2 NAPSA MAP3K5 CD2AP LONRF1 SMURF2 PPP3CC DENND3 ARIH1 RILPL2 CXCL16 FBXW2 TOP2B SLC12A2 TCF25 CNTRL LGALS1 STRBP FXYD6 LARP4 CEP95 INPP5F USP1 IK SNX14 CELF1 PTCD3 CBX3 LEF1 DHX29 TACC1 PRDX1 PABPN1 PHF12 TTF1 SUMO2 DOCK11 IL2RB CTC1 RBM39 SNN UBE2D2 RIT1 ZBTB16 NOP53 CD19 ZC3H7A B2M RPS16 DNAJA1 SYNCRIP TMBIM6 HIVEP2 CREM PLEKHF2 TPRG1L PRDM2 IFNAR2 PRKAR1A TNFRSF13C UBN1 JUN FCF1 MACF1 USP12 BUD31 EIF3J PI15 PPP2CA LCP2 RORA ARHGAP26 ELF4 SNRPG AIDA HMGN1 SYNE1 SLC12A7 MIER1 GBA1 NCR3 CD37 DBNL SMC5 XBP1 SH3KBP1 SRP19 PITPNB CWC22 SYTL3 GATA3 DDX6 TRPM6 NECAP2 NCOA1 ATP5MG TARS1 RPL13 FMR1 IWS1 FTH1 DGKZ RBM26 EREG CHFR TSPAN14 PICALM RSBN1 PIK3AP1 RPS20 KRI1 SELENOS IL18BP GNAI2 HNRNPM CNOT2 CUL1 CARD11 RAB5A RTF1 ANP32A JAKMIP3 NBR1 NUP214 SNX2 CAPG HSP90B1 ZFAND6 SF3B3 GMFG SKIL ACIN1 BCL3 DOCK2 SLK WASF2 MINDY1 JMJD1C AHNAK NLRC5 RPL9 SMARCA2 EIF3A ESYT1 ATF6 TPP2 SMC1A SPN ITGA4 ZNF318 TUBB4B EVL CCDC88C ILF2 CCDC50 KLC1 UBE2J2 RPL28 NFIL3 ETS2 RBM10 BAZ2B ATRX MYC ZBP1 EIF2A SNX29 RSRC2 EIF1B PCM1 TRAF4 AREG SF3A1 ZNF148 USP47 POLD3 LCK SRSF3 SNW1 YY1 CDV3 STX12 DUSP5 GATAD2A PKM BCL2A1 S100A4 SMCHD1 RPS12 SNRNP70 GPBP1 CEP57 POLR1F MBNL1 SERPINE2 BIRC2 RPS4X U2SURP ENDOD1 STK10 DOCK10 TP53INP1 PRDM1 RTF2 SH3GLB1 CD2 UBE2R2 HES1 RALBP1 ATXN2 EIF3F HP1BP3 CCNI PDIA4 NEMF XRN1 HACD4 SIPA1 ATP2B1 ELF2 CD48 TRANK1 SAMSN1 IRF8 PIK3CD RPS3A RASL11A UBE3A SYVN1 REEP5 SMC6 ASH1L ST6GALNAC4 MYO10 COIL HNRNPLL RIC1 PPIL4 PRPF18 PPP4C ROMO1 CAPNS1 EAPP ETF1 RPL27A AP3S1 RBM25 CENATAC PPP6R3 SNRNP48 EXOC3 KDM5A EIF4E3 KLF6 TCF7 PLEK ETS1 MAX SF1 ZC3H13 BBC3 CLTC ZNFX1 MAF1 FYB1 GRIPAP1 PAFAH1B1 EEIG1 TLK2 RPS9 PDLIM1 ZC3HAV1 SYCP2 RFLNB ITGB2 UIMC1 CWC15 SMARCE1 PPP4R3B AFF4 DNTTIP2 NFE2L1 PTGES3 CHD2 PTPRC F11R ACTN1 CIRBP PFN1 PRDX6 TARBP1 NOL7 DMXL1 CRNKL1 FTL ACTG1 PBRM1 SYTL1 CDR2 MAN2A2 PDZK1IP1 RUNX3 SKAP2 WDR26 ZKSCAN1 PDGFD RPS24 RNF19B PPP1R21 G3BP1 GPX1 ARHGEF1 RPS26 MGAT1 LUC7L STK17B THOC2 CAVIN2 DGKA IL23A MACO1 ANKIB1 SDE2 PABPC4 ATP6V0B PSMB4 CEP120 RABGEF1 MAPK13 BASP1 LARP7 PFDN5 AZIN1 CDS2 PPA1 LAT CYTIP TAF7 ATG2A CCDC43 RAD50 GPR84 BHLHE40 RASA3 OLR1 CLK4 EIF3M PHF3 CTNNBL1 SMARCD2 RNF10 PLCG1 HNRNPAB TNIP1 SRSF11 SRP68 RIPK3 CCS FHL2 LPIN1 MTURN AKAP8L CD82 HECA HNRNPH1 GIMAP8 RUFY1 TNFRSF25 RPL10A WTAP CLINT1 PRF1 CD8A DNAJB11 SH3BP2 ZZEF1 PPP2R5C MDM2 TMEM154 USP8 ITPR3 HBS1L IL18RAP ARID1A TBC1D15 TXNDC17 PAK2 VEGFA STAG2 VPS4B GOLGA4 CD5L PPP1R18 CMTM6 SIRAL2 CHD1L SELENOW MAP4K4 VAPA PAM TPM1 FAM32A KIF1B DUSP16 RPL13A ZNF292 TPR DCUN1D3 AK3 VSIG2 TPM3 IGFLR1 SH3BP5 NDUFA2 AKNA IL7R F13A1 TOPORS RIOK3 PLAUR FGD3 CD74 RPL5 ZFP36L1 OPTN ACBD3 PHF20 CCDC186 HNRNPK ASB2 SYNE2 HDAC7 NT5C3A PANK1 NCF4 USP13 WDR1 SLC20A1 CGGBP1 DYNLT3 KRTDAP TAF11 ZMYND11 PECAM1 IL1B H3-3A CDC42SE2 KSR1 HBEGF TMSB4X RPL23A PARVB SETD2 SNX10 NR4A1 GRK6 ATP5PB MYL6 SYTL2 CDK12 ACAP1 ZFR RGS18 ANKRD26 EIF3I VWF FXYD5 XPO6 RIF1 PABPC1 SERF2 KDM5B RNPC3 YTHDC1 HSPA1B PSIP1 ADSS2 SENP6 LAPTM5 EGR1 RLF SETD5 REV1 FOXK1 CCT8 KLF11 HSP90AB1 FAM13B TXLNG GRAMD2B PAPOLG CSDE1 STARD3 YARS1 HBM PRPF40A RPL27 GPBP1L1 ARHGAP9 FOXO1 XPO4 TRIP12 LRRC25 CTCF SPTY2D1 PSMD2 CYSTM1 PPIB CHMP4A MOB3A ABLIM1 RALGPS2 AVIL FYRD1 RPS6KA1 NPM1 LCP1 IMPDH2 PAXBP1 RBM33 DSTN S100A10 CHD8 CLK3 CHD7 ARID5B SORL1 TRIM33 NDRG1 GIMAP5 SRSF5 LYN MAPK6 CCPG1 MCOLN2 CACYBP TNFRSF1B SSR4 ATP5PD SRP14 ARHGEF18 ANKRD13A IL32 OTULINL S100A9 RPL39 ECE1 FGF9 PPP1CC TWF1 DIAPH2 KMT2A HPGD TYROBP RICTOR PAIP2 TAF3 ARAP2 GNG11 DEDD2 SUDS3 SBDS NUBP1 SH2D3C NKTR PTPN22 STT3B RPL31 EIF5B ATP5F1A RDX RPL4 TOB2 RPS6 RPL22 SIDT2 MAP3K2 CYFIP2 TMEM120A TXK FAM107B TXNL1 SRGN DNASE1 DUSP26 VAMP3 DUSP2 PDE9A RPLP0 ITM2B DIAPH1 RPS23 TSHZ1 UBE4B CXXC1 EIF2S3 VPS13A TNIK MARCHF6 RFC1 ID2 SCAF11 XRN2 FOXP1 RPIA DCAF1 NAIP VCAN RAB11FIP4 SLC40A1 STAT1 OFD1 DDIT3 DAZAP2 RAD21 UPP1 CLTA RABGAP1L ATAD2B WARS1 RPL24 RPS13 TPT1 FIP1L1 SMAP1 TCEA1 UBA6 RPL29 GPAT4 PNRC1 ALOX5AP ELOVL5 RPL15 DDX39A DDX46 DIP2B FTSJ3 PSMB8 GTF3C1 ACSL4 RASSF1 CEBPZ NBN LYRM1 BAZ1B NR1D2 PSME4 PCF11 RPS3 MLLT3 EDEM1 MDN1 PPP1R16B PGLYRP1 GYPC MCPH1 IL10 JPT1 ROCK1 TAOK1 HYOU1 EIF3G SGK1 IL18R1 SRSF7 RPL34 PUM3 SMG7 VIM PTPRE HDGF EIF3L GPATCH8 RAB8B DNAJA2 GPI UPF2 MSN SNRPB2 RFTN1 PDIA6 ITGB1 MGA KCNA3 RAN FEM1C MCM7 GNB2 CFLAR KPNB1 ABCE1 ARPP21 NUP153 DDX52 TNF HNRNPH3 TCP1 TM9SF3 BECN1 CCDC59 RAB3GAP1 UBE2B SRSF9 EDN1 POR PIKFYVE MGAM SEC63 NAP1L1 VPS13B ARID4A DCUN1D5 PTGS2 VCP YWHAB ACTB PTK6 EIF2S2 NASP PCBP2 CNBP KIF21B FAS ITGA2B IRF2BP2 RESF1 HNRNPC USP34 SEC23IP SFT2D1 IER3 EPRS1 DENND5A UBE2A RCSD1 SRSF4 NRBF2 SPCS3 SRSF10 SRRM1 STK39 CCNL2 STK38 GTPBP4 CALD1 DHX9 RPS15A EHD1 RPL11 SMNDC1 PAF1 SRSF1 CTSW PPP4R3A FNDC3A NAA15 TXNIP CAB39 GALNT1 MFAP1 TESC FBL AMD1 CD9 CSF2RB PHGDH GIGYF2 PPIG CD3E IVNS1ABP IKZF5 HUWE1 HNRNPR GGNBP2 EEF1B2 MTREX SLC27A4 EIF3B NDFIP1 SPIB GTF2B NOP58 MIA3 FZR1 OCIAD1 ASCC3 WNK1 VMA21 JMY PPP1R12A RPL36AL S100A6 TNRC6A CEP295 RAB20 TP53BP2 TIAL1 CCDC12 INO80 PCBP1 SNRPN ZRANB1 MTF2 TMEM129 RPL21 ATL2 COMP EIF2B5 CDC42 LMNB1 JAK3 ZMYM2 EIF5 SERINC1 ZNF395 HIPK2 IPO7 UBXN1 TOB1 MAP3K8 FLNA FKBP5 MATR3 GABARAP AGO2 UBXN4 PGAM1 PDE4D PUM2 RPL10 RNF34 RSPRY1 IQGAP2 ZFC3H1 RAC1 SSB CBLB MYO1E ENTREP3 HVCN1 SUMO1 PDIA3 UBR2 SMOX IL6ST FADS3 CCDC66 ODC1 PSMB7 BRD9 TUBB IRF5 WRAP73 TRA2B THEMIS2 SCAPER SEPTIN6 HSPA4 SF3B6 CITED2 RGS10 SEC61G BDP1 DHX15 NRBP1 CLASRP ATM CLEC7A ARF6 ERBIN MKRN1 RPS2 ZGPAT ZFP36 RPS8 BNIP3L RPL8 PTRH1 HERC1 OTUD5 RASSF5 ARAP3 CARD19 KHDRBS3 RNF19A CLIC5 SMC3 DICER1 DNAJC1 GCNT1 DDX3X GRAMD1A ROCK2 PTPN1 GRAP ZBED6 CXCR4 TET2 RPL18 MEF2C PRPF38B USP16 GTF2F1 RALGDS DHRS3 NSD3 PHRF1 GCC2 SYNGR2 ITGA6 IDO1 CCND2 IGF2R MARK3 USF1 SUPT16H UTRN BANK1 DDIT4 ACTR3 EOMES HSPH1 ITCH PRPF8 DUSP10 GNB1 NUMA1 LSG1 IFNGR2 MYH9 MBD1 BBX UBP1 EIF4B TLN1 TERF2IP LY6H KRR1 GBP6 SMG1 UBTF HERC2 SYPL1 DAAM1 PHIP BPTF ATXN2L TM9SF2 TUT4 H3-3B EIF4G1 CD68 HMGXB4 RNMT SPAG9 ANP32E IL2RG PHF20L1 ARFGEF1 DNAJC8 DNAJC2 RIPOR2 BUD23 PPP1R3B HCK BRD8 PRKX TRIB1 TMF1 CTPS1 GPCPD1 ASRGL1 TMEM107 IL1A VASP NSD1 SEC24C RPL37 LPIN2 ATF4 NDUFB2 CELF2 PNPLA8 WDR43 CCNL1 SARAF HNRNPF HTATSF1 PIAS1 ATG101 LTV1 ANKRD49 HNRNPU PDE3B ALDOA CMBL DDX21 MBD2 NCOA2 TENT4B ARMCX3 PITPNC1 SLC18A2 LSM14A NCOR1 TSC22D3 RPS18 SREK1 TBL1X COTL1 SMARCC1 LASP1 TNRC6B FOS GADD45B VPS13C RELA MTPN PLAU RPS11 MPHOSPH8 BRD10 RPS10 TARDBP PPM1A KRAS BRD7 EP300 RPL35A KIDINS220 RBM5 REV3L FNBP4 GPR183 SET CHD4 HECTD1 HDAC2 TTC39C KTN1 PRKCB TBC1D7 SPI1 PARP1 ARPC5 PARP8 WDR82 PHACTR1 N4BP2 FEZ2 NEK1 NOP56 MTDH EAF1 HNRNPA3 ANKRD17 WBP11 ARL4C PDE7A EIF4A3 MYLIP ASAP1 SEC24A CCL5 ZMAT2 CHN2 MXD1 ZC3H15 BIN1 TPD52 ZC3H11A PSMD6 RPL22L1 ARPC3 TOMM6 MAPRE1 PNN DDX42 CRLF3 ADGRE5 RGS1 PFKP UBAP2L G0S2 CALM2 TGM2 CRTAM NPAT ZPR1 CD5 TRIP11 ST13 TKT PRPF6 WDFY1 SLC43A2 NFKB2 UBA52 RPLP1 SELP CNOT1 EPB41 PTPRJ RABGGTB TBC1D14 PTBP3 DDX50 SMARCA5 ZNF706 SREBF2 RB1CC1 PRPF3 R3HDM2 EIF3D TGFBR2 PSMA3 HSP90AA1 PIK3R1 NSA2 CTSH SPTBN1 SP100 SBSN RPL30 CASC3 CCT5 MTSS1 UNC119 NIBAN3 RPS27A RASA2 AHCTF1 ESYT2 RPL37A PSMA4 IL16 FUS CWC25 USP48 FLNB ACP1 TAF1D HELLS SBNO1 KMT2E SRRM2 MORC3 U2AF1 CERK SMC4 GSE1 FFAR2 PPP1R15A RPSA NAMPT PFDN2 PTBP2 EML4 CD83 ARHGAP30 DARS1 SETX NOL8 ANKRD12 BCL7C PRKD3 STK24 STX7 HNRNPDL ZCCHC9 LRRFIP1 SEPTIN7 MYCBP2 CYLD USP25 RPL23 NFKBIZ OTULIN ELF1 RAP1B CNN2 UBR3 TCEAL4 YTHDF2 HSH2D SPTAN1 WAPL CAPRIN1 RBBP6 YPEL3 SMAD7 SLU7 KIF5B DDX5 ABCF1 FMNL1 EFR3A LMO2 SEC11C FOXO3 PPFIA1 DDX39B BST2 TXNRD1 HEXIM1 BCOR KAT6B RAB4A UPF3B KATNA1 PPIF ZRANB2 RPL7 CCSAP KLRD1 PRNP NIPBL DNAJB1 RACK1 SF3B2 CEBPA BZW1 PRKCD ITPR2 ARHGAP5 RALGAPA2 PTP4A2 SIGIRR GGH RETREG1 ARHGAP25 CLEC2B CRIM1 ELOA TAGAP SNU13 ARIH2 RBM3 DNAJC25 ZNF207 UCKL1 TMEM87A DDX23 ELAVL1 CHD1 DCAF5 JARID2 FNBP1 HUS1 GAPVD1 MSH6 CSPP1 PSMA7 EEF1A1 CALR DHX8 RRP1B PRRC2B SAMD9L CD55 MFNG ITGA5 EID1 PDS5A RLIM TAPBPL TLE4 HDLBP CLK1 RPS6KB2 FAU SNRNP200 TRA2A RBBP7 FBXW7 RNF145 SUZ12 MARCHF2 CWF19L2 CSTB SH2D2A SPRED2 TIA1 NFE2L2 KLF3 CNDP2 RPL18A THBS1 CD28 BTAF1 CD79B MYL9 CR2 EEF2 LBR SMARCC2 ANXA11 EMP3 DNAJB8 EZR LRRFIP2 MAP7D3 NIFK PDAP1 DYRK2 RAB31 RRBP1 ANXA5 CD81 PTPN2 FAM193B ENAH RALGAPA1 RNF149 TMBIM1 SLC25A33 CYTH1 RNASET2 LFNG GNG2 GADD45A YEATS2 IPCEF1 ARID5A SMIM14 RBBP4 NME2 CD69 CRY2 PSME2 ZNF326 BTG2 SUPT6H PIP5K1A ARPC1B IQGAP1 TAF15 RSL1D1 NAA16 CHCHD2 WHAMM PPP2R5E PPP4R2 PRXL2A COL7A1 YWHAZ MYBL2 ISYNA1 BCCIP ATP11B TSC22D2 TIPARP PHF11 CHMP2A ARPC2 GRB2 LARP1 STAT3 VPS72 CRTC2 KDM6A WBP2 CLK2 RBM6 ARHGAP17 NONO GCNT2 ZEB2 CAMK2D ITSN2 IRAG2 UBR5 RPS25 FRYL FBXL5 PUM1 EIF3H RABEP1 DIDO1 CSK MCL1
Column: CTM2-12-e689-s003.xlsx-2k_tiger-Unnamed_1
Caption: Supporting Information  Click here for additional data file

Paper: PMC8800483 (part 9 of 12)
